Source: Rummagene, which extracts columns of genes from supplementary tables. Genes are given as human symbols even where the study used another organism, and not in the table's order.

Genes (11): ATP5PF, F10, F11, F12, F2, F3, F5, F7, F8, F9, MAMLD1
Column: SupplementaryFile1.docx-0-NLC

Paper: PMC13808859
